Paper: PMC12398817
Source: Rummagene, which extracts columns of genes from supplementary tables. Genes are given as human symbols even where the study used another organism, and not in the table's order.

Column: mmc9.xlsx-Data-GeneSymbol
Genes (18): ACHE ADRA1A ADRA1B ADRA2A ADRB2 ADRB3 BCHE CTSA CYGB CYSLTR1 DRD2 GABBR2 HTR2B HTR2C HTR4 HTR5A LIPA TAAR1
